Source: Rummagene, which extracts columns of genes from supplementary tables. Genes are given as human symbols even where the study used another organism, and not in the table's order.

Genes (12): APOBEC3F, IGFL3, MAGEA8, RRP7A, PCDHB13, HTN3, ZNF431, AZU1, RNF113B, ZNF557, ZNF530, ZNF101
Column: pbio.1001179.pdf-1-Symbol

Genes (10): FAM9C, SAGE1, SLC2A14, OR7A17, PCDHB13, ZNF101, CST9L, ZNF557, ZNF552, ZNF431
Column: pbio.1001179.s015.xls-Table_S8-Unnamed_1
Caption: and protein evolution as for genes expressed in the developing temporal lobe (Tables S7, **S8**)  Selection intensity of young PFC biased genes estimated by McDonald–Kreitman test with Poisson random field [39]. The table convention follows Table 2 in the main text.(XLS)  Click here for additional data file

Paper: PMC3196496
